Source: Rummagene, which extracts columns of genes from supplementary tables. Genes are given as human symbols even where the study used another organism, and not in the table's order.

Genes (7): ASH2L DPY30 GAPDH MUC1 RBBP5 SETD1A WDR5
Column: 42003_2023_5395_MOESM4_ESM.xlsx-FIG_2A-Target
Caption: The RNA-seq data have been deposited in the GEO database under accession codes GSE**1**  Supplementary Data 1

Genes (6): DPY30 GAPDH MUC1 RBBP5 SETD1A WDR5
Column: 42003_2023_5395_MOESM4_ESM.xlsx-FIG_2B-GAPDH
Caption: The RNA-seq data have been deposited in the GEO database under accession codes GSE**1**  Supplementary Data 1

Genes (5): ATF3 FOS JUN MUC1 WDR5
Column: 42003_2023_5395_MOESM4_ESM.xlsx-Fig_5_E-Unnamed_48; 42003_2023_5395_MOESM4_ESM.xlsx-Fig_6F-Unnamed_13
Caption: The RNA-seq data have been deposited in the GEO database under accession codes GSE**1**  Supplementary Data 1

Paper: PMC10567710
